Paper: PMC11616159 (part 3 of 8)
Source: Rummagene, which extracts columns of genes from supplementary tables. Genes are given as human symbols even where the study used another organism, and not in the table's order.

Column: 13073_2024_1392_MOESM1_ESM.xlsx-Table_S1-Unnamed_17
Genes (1747): A4GALT, AAAS, AARS1, AARS2, AASS, ABAT, ABCA1, ABCB11, ABCB4, ABCB7, ABCC2, ABCC8, ABCD1, ABCD3, ABCD4, ABCG5, ABCG8, ABHD5, ACAD8, ACAD9, ACADM, ACADS, ACADSB, ACADVL, ACAN, ACAT1, ACBD5, ACER3, ACO2, ACOX1, ACOX2, ACP5, ACSF3, ACTA2, ACTB, ACVR1, ACY1, ADA, ADAMTS10, ADAMTS17, ADAR, ADCY3, ADCY5, ADD3, ADGRG1, ADK, ADNP, ADSL, AFF4, AFG2A, AFG3L2, AGA, AGAP1, AGK, AGL, AGPS, AGXT, AHCY, AHDC1, AHI1, AIFM1, AIMP1, AIMP2, AK2, AKR1C4, AKR1D1, AKT2, AKT3, ALAD, ALAS2, ALDH18A1, ALDH3A2, ALDH4A1, ALDH5A1, ALDH6A1, ALDH7A1, ALDOA, ALDOB, ALG1, ALG11, ALG12, ALG13, ALG14, ALG2, ALG3, ALG6, ALG8, ALG9, ALMS1, ALPL, ALS2, AMACR, AMER1, AMN, AMPD1, AMPD2, AMT, ANK3, ANKH, ANKRD11, ANKS6, ANO3, ANO5, AP1S1, AP1S2, AP3B2, AP4B1, AP4E1, AP4M1, AP4S1, AP5Z1, APC2, APP, APPL1, APRT, APTX, ARCN1, ARFGEF2, ARG1, ARHGAP31, ARHGEF9, ARID1A, ARID1B, ARL13B, ARL6, ARL6IP1, ARNT2, ARSA, ARSB, ARSL, ARX, ASAH1, ASCC1, ASL, ASNS, ASPA, ASPM, ASS1, ASXL1, ASXL2, ATAD1, ATIC, ATL1, ATM, ATP13A2, ATP1A3, ATP2A2, ATP5F1A, ATP5F1D, ATP5F1E, ATP6AP1, ATP6AP2, ATP6V0A2, ATP6V1A, ATP6V1E1, ATP7A, ATP7B, ATP8A2, ATP8B1, ATPAF2, ATR, ATRIP, ATRN, ATRX, AUH, AUTS2, B3GALNT2, B3GALT6, B3GAT3, B3GLCT, B4GALNT1, B4GALT1, B4GALT7, B4GAT1, B9D1, B9D2, BAAT, BAG3, BBIP1, BBS1, BBS10, BBS12, BBS2, BBS4, BBS5, BBS7, BBS9, BCAP31, BCAT2, BCKDHA, BCKDHB, BCKDK, BCL11B, BCS1L, BDNF, BGN, BHLHA9, BICD2, BLK, BLVRA, BMP1, BMP2, BMP4, BMPER, BMPR1B, BOLA3, BPNT2, BPTF, BRAT1, BSCL2, BSND, BTD, BTRC, C12orf57, C19orf12, C1GALT1C1, C1QBP, C2CD3, CA2, CA5A, CACNA1A, CACNA1C, CACNA1D, CACNA1E, CACNA1G, CAD, CAMTA1, CANT1, CAPN1, CARS2, CASK, CASR, CBLIF, CBS, CC2D2A, CCDC8, CCDC88A, CCDC88C, CCN6, CCT5, CD320, CD96, CDAN1, CDC42, CDC45, CDC6, CDH3, CDK5RAP2, CDKL5, CDKN1C, CDT1, CEP104, CEP120, CEP135, CEP152, CEP164, CEP19, CEP290, CEP41, CEP63, CEP89, CEP97, CFAP410, CFAP418, CFTR, CHAT, CHCHD10, CHCHD2, CHD8, CHIT1, CHMP1A, CHMP2B, CHRNA1, CHST14, CHST3, CHST6, CHSY1, CHUK, CILK1, CIZ1, CKAP2L, CLCN2, CLCN4, CLCN5, CLCN7, CLCNKB, CLDN1, CLDN16, CLDN19, CLN3, CLN5, CLN6, CLN8, CLP1, CLPB, CLPP, CLPX, CLTC, CNNM2, CNOT1, CNTNAP1, CNTNAP2, COA3, COA5, COA6, COA7, COA8, COASY, COG1, COG2, COG4, COG5, COG6, COG7, COG8, COL10A1, COL11A1, COL11A2, COL18A1, COL1A1, COL1A2, COL27A1, COL2A1, COL3A1, COL4A1, COL4A2, COL6A3, COL9A1, COL9A2, COL9A3, COLEC11, COLGALT1, COMP, COPA, COPB2, COQ2, COQ4, COQ6, COQ7, COQ8A, COQ8B, COQ9, COX10, COX14, COX15, COX20, COX4I2, COX6A1, COX6B1, COX7B, COX8A, COXFA4, CP, CPAP, CPE, CPLANE1, CPLX1, CPOX, CPS1, CPT1A, CPT1C, CPT2, CRAT, CREB3L1, CREBBP, CRIPT, CRLF1, CRPPA, CRTAP, CSF1R, CSGALNACT1, CSPP1, CSTB, CTBP1, CTC1, CTDP1, CTNNB1, CTNS, CTSA, CTSD, CTSF, CTSK, CUBN, CUL4B, CUL7, CWC27, CYB5R3, CYC1, CYCS, CYFIP2, CYP26B1, CYP27A1, CYP27B1, CYP2R1, CYP2U1, CYP7A1, CYP7B1, D2HGDH, DAG1, DARS1, DARS2, DBH, DBT, DCAF17, DCDC2, DCTN1, DCX, DDC, DDHD1, DDHD2, DDOST, DDR2, DDRGK1, DDX3X, DDX59, DEAF1, DEGS1, DEPDC5, DES, DGKZ, DGUOK, DHCR24, DHCR7, DHDDS, DHFR, DHODH, DHTKD1, DHX37, DIP2C, DLAT, DLD, DLL1, DLL3, DLL4, DLX3, DLX5, DLX6, DMD, DMP1, DMRT2, DMXL2, DNA2, DNAJC12, DNAJC19, DNAJC5, DNAJC6, DNM1L, DNM2, DNMT1, DNMT3A, DOCK6, DOCK7, DOLK, DONSON, DPAGT1, DPF2, DPM1, DPM2, DPM3, DPYS, DSE, DVL1, DVL3, DYM, DYNC1H1, DYNC1I1, DYNC2H1, DYNC2I1, DYNC2I2, DYNC2LI1, DYNLT2B, DYRK1A, DYRK1B, EARS2, EBP, ECHS1, EDNRB, EEF2, EFNA4, EFNB1, EGF, EHMT1, EIF2AK1, EIF2AK2, EIF2AK3, EIF2B1, EIF2B2, EIF2B3, EIF2B4, EIF2B5, ELAC2, ELOVL1, ELOVL4, ELOVL5, ENO3, ENPP1, ENTPD1, EOGT, EP300, EPG5, EPHA4, EPM2A, EPRS1, ERCC1, ERCC2, ERCC3, ERCC6, ERCC8, ERF, ERLIN1, ERLIN2, ESCO2, ETFA, ETFB, ETFDH, ETHE1, EVC, EVC2, EXOC6B, EXOSC2, EXOSC3, EXOSC8, EXOSC9, EXT1, EXT2, EXTL3, FA2H, FAH, FAM111A, FAM20C, FAR1, FARS2, FARSB, FASTKD2, FAT1, FAT2, FAT4, FBLN1, FBN1, FBN3, FBP1, FBXL4, FBXO7, FBXW4, FCSK, FDX2, FECH, FGF10, FGF12, FGF14, FGF23, FGF9, FGFR1, FGFR2, FGFR3, FGFRL1, FH, FIG4, FKBP10, FKRP, FKTN, FLAD1, FLNA, FLNB, FLVCR2, FMN1, FN1, FOLR1, FOXC1, FOXG1, FOXP3, FOXRED1, FRAS1, FREM1, FREM2, FRRS1L, FTCD, FTL, FTO, FUCA1, FUT8, FXYD2, FZD2, G6PC1, G6PC3, G6PD, GAA, GABBR2, GABRA1, GABRA2, GABRB1, GABRB2, GABRB3, GABRG2, GAD1, GALC, GALE, GALK1, GALM, GALNS, GALNT3, GALT, GAMT, GAN, GANAB, GARS1, GATA1, GATA4, GATA6, GATAD2B, GATM, GBA1, GBA2, GBE1, GCDH, GCGR, GCH1, GCK, GCLC, GDAP1, GDF5, GDF6, GFAP, GFER, GFM1, GFM2, GFPT1, GH1, GHR, GHRHR, GHSR, GJA1, GJB1, GJC2, GLA, GLB1, GLDC, GLI2, GLI3, GLIS3, GLRA1, GLRB, GLRX5, GLUD1, GLUL, GLYCTK, GM2A, GMNN, GMPPA, GMPPB, GNAL, GNAO1, GNAS, GNB1, GNE, GNMT, GNPAT, GNPTAB, GNPTG, GNS, GORAB, GOSR2, GOT2, GPAA1, GPC3, GPC6, GPHN, GPR101, GPR88, GPX4, GRHPR, GRIA3, GRID2, GRIN1, GRIN2B, GRIN2D, GRM1, GRM7, GRN, GSC, GSS, GTF2H5, GTPBP2, GTPBP3, GUSB, GYG1, GYG2, GYS1, GYS2, GZF1, HACE1, HADH, HADHA, HADHB, HARS1, HARS2, HCCS, HCFC1, HCN1, HDAC4, HDAC8, HEPACAM, HERC1, HES7, HESX1, HEXA, HEXB, HGD, HGSNAT, HIBCH, HIKESHI, HK1, HLCS, HMBS, HMGCL, HMGCS2, HNF1A, HNF4A, HNRNPU, HOGA1, HOXA13, HOXD13, HPCA, HPD, HPGD, HPRT1, HRAS, HSD17B10, HSD17B4, HSD3B7, HSPD1, HSPG2, HTRA1, HTRA2, HYAL1, HYCC1, IARS1, IARS2, IBA57, IDH2, IDH3B, IDS, IDUA, IER3IP1, IFIH1, IFITM5, IFT122, IFT140, IFT172, IFT27, IFT43, IFT52, IFT54, IFT56, IFT57, IFT74, IFT80, IFT81, IGF1, IGF1R, IGF2, IHH, IL11RA, IMPDH1, INPP5E, INPPL1, INS, INSR, INTU, INVS, IQSEC2, IREB2, ISCA1, ISCA2, ISCU, ITCH, ITM2B, ITPA, ITPR1, IVD, JAG1, JAGN1, JAM3, KANK1, KARS1, KAT6A, KAT6B, KATNB1, KATNIP, KCNA1, KCNA2, KCNC3, KCNJ10, KCNJ11, KCNJ2, KCNJ6, KCNMA1, KCNQ2, KCNT1, KCTD1, KCTD17, KCTD7, KDM1A, KDM5C, KDM6A, KIAA0586, KIAA0753, KIDINS220, KIF12, KIF1A, KIF1C, KIF22, KIF5A, KIF7, KL, KLF11, KLHL7, KMT2A, KMT2B, KMT2C, KMT2D, KMT2E, KSR2, L1CAM, L2HGDH, LAGE3, LAMA1, LAMA2, LAMB1, LAMP2, LARGE1, LARP7, LARS1, LARS2, LBR, LDHA, LEMD3, LEP, LEPR, LETM1, LFNG, LHX3, LIAS, LIFR, LIG4, LIPA, LIPT1, LIPT2, LMBR1, LMBRD1, LMNA, LMNB1, LMX1B, LONP1, LOXL3, LPIN1, LRP2, LRP4, LRP5, LRPPRC, LRRK1, LRRK2, LSR, LTBP2, LTBP3, LYRM4, LYRM7, LYST, LZTFL1, MAFB, MAG, MAGEL2, MAGT1, MAN1B1, MAN2B1, MANBA, MAOA, MAP2K1, MAP3K20, MAP3K7, MAPT, MARS2, MASP1, MAST1, MAT1A, MATN3, MATR3, MBTPS1, MBTPS2, MC3R, MC4R, MCCC1, MCCC2, MCEE, MCM5, MCOLN1, MCPH1, MDH2, MECP2, MECR, MED12, MED17, MED25, MEF2C, MEGF8, MEOX1, MESD, MESP2, MFF, MFN2, MFSD2A, MFSD8, MGAT2, MGME1, MGP, MICOS13, MICU1, MIPEP, MKKS, MKS1, MLC1, MLYCD, MMAA, MMAB, MMACHC, MMADHC, MMP13, MMP14, MMP2, MMP9, MMUT, MNX1, MOCOS, MOCS1, MOCS2, MOCS3, MOGS, MORC2, MPC1, MPDU1, MPI, MPLKIP, MPV17, MPZ, MRAP2, MRE11, MRPL12, MRPL3, MRPL40, MRPL44, MRPS14, MRPS16, MRPS2, MRPS22, MRPS23, MRPS34, MRPS7, MSMO1, MSTO1, MSX2, MTFMT, MTHFD1, MTHFR, MTHFS, MTO1, MTOR, MTPAP, MTR, MTRFR, MTRR, MTTP, MVK, MYCN, MYH3, MYO18B, MYO5B, MYORG, NAA10, NAA35, NACC1, NADK2, NAGA, NAGLU, NAGS, NARS2, NAXD, NAXE, NBAS, NDP, NDRG1, NDUFA1, NDUFA10, NDUFA11, NDUFA12, NDUFA13, NDUFA2, NDUFA6, NDUFA9, NDUFAF1, NDUFAF2, NDUFAF3, NDUFAF4, NDUFAF5, NDUFAF6, NDUFAF7, NDUFB10, NDUFB11, NDUFB3, NDUFB8, NDUFB9, NDUFS1, NDUFS2, NDUFS3, NDUFS4, NDUFS6, NDUFS7, NDUFS8, NDUFV1, NDUFV2, NECTIN1, NECTIN4, NEK1, NEK8, NEU1, NEUROD1, NEUROG3, NFE2L2, NFIA, NFS1, NFU1, NGLY1, NHLRC1, NIN, NIPA1, NIPBL, NKX2-1, NKX2-2, NKX3-2, NKX6-2, NLGN2, NNT, NOG, NOTCH1, NOTCH2, NOTCH3, NPC1, NPC2, NPHP1, NPHP3, NPHP4, NPPC, NPR2, NPR3, NPY, NR0B1, NR0B2, NR1H4, NR2F1, NR3C1, NRXN1, NSD1, NSD2, NSDHL, NSMCE2, NSUN3, NT5C2, NT5C3A, NTRK1, NTRK2, NUBPL, NUP62, NUS1, NXN, OAT, OBSL1, OCRL, OFD1, OGDH, OGT, OPA1, OPA3, OPLAH, OPTN, ORC1, ORC4, ORC6, OSGEP, OSTM1, OTC, OTX2, OXCT1, P3H1, P4HB, PACS1, PAFAH1B1, PAH, PAK3, PALM, PAM16, PANK2, PAPSS2, PARK7, PARS2, PAX1, PAX4, PC, PCBD1, PCCA, PCCB, PCDH12, PCDH19, PCK1, PCK2, PCNT, PCSK1, PCYT1A, PDE10A, PDE2A, PDE3A, PDE4D, PDE6D, PDGFB, PDGFRB, PDHA1, PDHB, PDHX, PDK3, PDP1, PDSS1, PDSS2, PDX1, PDYN, PET100, PEX1, PEX10, PEX11B, PEX12, PEX13, PEX14, PEX16, PEX19, PEX2, PEX26, PEX3, PEX5, PEX6, PEX7, PFKM, PFN1, PGAM2, PGAP1, PGAP2, PGAP3, PGK1, PGM1, PGM3, PHEX, PHF6, PHGDH, PHIP, PHKA1, PHKA2, PHKB, PHKG2, PHYH, PIGA, PIGB, PIGC, PIGG, PIGL, PIGM, PIGN, PIGO, PIGP, PIGQ, PIGT, PIGU, PIGV, PIGY, PIK3C2A, PIK3R2, PINK1, PISD, PITRM1, PITX1, PKD1L1, PKDCC, PKHD1, PLA2G6, PLAA, PLD3, PLEKHG2, PLK4, PLOD2, PLP1, PLPBP, PLS3, PLXNA2, PMM2, PMP22, PMPCA, PMPCB, PNKD, PNKP, PNP, PNPLA6, PNPLA8, PNPO, PNPT1, POC1A, POFUT1, POGLUT1, POLG, POLG2, POLR1A, POLR1C, POLR3A, POLR3B, POMC, POMGNT1, POMGNT2, POMK, POMT1, POMT2, POP1, POR, PORCN, PPA2, PPARG, PPIB, PPM1F, PPM1K, PPOX, PPP1R15B, PPP2R1A, PPP3CA, PPT1, PRDX1, PREPL, PRF1, PRKAR1A, PRKCSH, PRKDC, PRKN, PRKRA, PRMT7, PRNP, PRODH, PROP1, PRPS1, PRRT2, PRUNE1, PSAP, PSAT1, PSEN1, PSEN2, PSPH, PTDSS1, PTEN, PTF1A, PTH1R, PTHLH, PTPN11, PTPN23, PTS, PURA, PUS1, PUS3, PYCR1, PYCR2, PYGL, PYGM, QARS1, QDPR, QRSL1, RAB11B, RAB23, RAB33B, RAB3GAP1, RAB3GAP2, RAD21, RAI1, RANBP2, RAPSN, RARS1, RARS2, RBBP8, RBCK1, RBPJ, RECQL4, REEP1, REEP2, REPS1, RERE, RFT1, RFX6, RHOBTB2, RIN2, RINT1, RIPPLY2, RMND1, RNASEH1, RNASEH2A, RNASEH2B, RNASEH2C, RNASET2, ROR2, RPGRIP1L, RPIA, RPN2, RPS6KA3, RPS6KC1, RRM2B, RSPO2, RSPRY1, RTN2, RTTN, RUNX2, RXYLT1, SACS, SALL1, SALL4, SAMD9L, SAMHD1, SAR1B, SARS2, SATB2, SC5D, SCARB2, SCARF2, SCLT1, SCN1A, SCN2A, SCN3A, SCN4A, SCN8A, SCO1, SCP2, SCYL1, SDCCAG8, SDHA, SDHAF1, SDHB, SDHC, SDHD, SEC23A, SEC23B, SEC24D, SEC63, SEPSECS, SERAC1, SERPINA1, SERPINF1, SERPINH1, SETBP1, SETD2, SETD5, SETX, SF3B4, SFRP4, SFXN4, SGCE, SGMS2, SGSH, SH2B1, SH3PXD2B, SH3TC2, SHH, SHOC2, SHPK, SIL1, SIM1, SIRT1, SIX2, SIX3, SKI, SLC10A2, SLC10A7, SLC12A1, SLC12A2, SLC12A3, SLC12A5, SLC12A6, SLC13A3, SLC13A5, SLC16A1, SLC16A2, SLC17A5, SLC18A2, SLC19A1, SLC19A2, SLC19A3, SLC1A2, SLC1A3, SLC1A4, SLC20A2, SLC22A5, SLC25A1, SLC25A12, SLC25A13, SLC25A15, SLC25A19, SLC25A20, SLC25A21, SLC25A22, SLC25A24, SLC25A26, SLC25A3, SLC25A32, SLC25A38, SLC25A4, SLC25A42, SLC25A46, SLC26A2, SLC27A5, SLC29A3, SLC2A1, SLC2A2, SLC30A10, SLC33A1, SLC34A1, SLC34A3, SLC35A1, SLC35A2, SLC35A3, SLC35C1, SLC35D1, SLC37A4, SLC39A13, SLC39A14, SLC39A8, SLC3A1, SLC46A1, SLC51B, SLC52A1, SLC52A2, SLC52A3, SLC5A1, SLC6A1, SLC6A19, SLC6A3, SLC6A5, SLC6A8, SLC6A9, SLC7A13, SLC7A7, SLC7A9, SLC9A1, SLC9A6, SLC9A7, SLCO2A1, SLCO5A1, SMAD2, SMAD3, SMAD4, SMAD6, SMARCA2, SMARCA4, SMARCAL1, SMARCB1, SMARCE1, SMC1A, SMC3, SMOC1, SMPD1, SMS, SNAP29, SNCA, SNIP1, SNRPB, SNX10, SNX14, SOD1, SON, SOST, SOX10, SOX11, SOX2, SOX3, SOX6, SOX9, SP7, SPARC, SPART, SPAST, SPECC1L, SPG11, SPG21, SPG7, SPR, SPTAN1, SPTBN2, SQSTM1, SRCAP, SRD5A3, SSR3, SSR4, ST3GAL3, ST3GAL5, STAG2, STAMBP, STAT1, STAT2, STAT3, STN1, STRADA, STT3A, STT3B, STUB1, STX11, STXBP1, STXBP2, SUCLA2, SUCLG1, SUCLG2, SUCO, SUGCT, SULF1, SUMF1, SUOX, SURF1, SYNE1, SYNGAP1, SYNJ1, TAB2, TACO1, TAF1, TAF2, TAFAZZIN, TALDO1, TANGO2, TAPT1, TARDBP, TARS2, TAT, TBC1D24, TBCD, TBCK, TBK1, TBL1XR1, TBX1, TBX15, TBX19, TBX3, TBX5, TBX6, TBXAS1, TCF12, TCF4, TCIRG1, TCN1, TCN2, TCOF1, TCTN1, TCTN2, TCTN3, TECPR2, TENT5A, TFAM, TFG, TFR2, TGDS, TGFB1, TGFB2, TGFB3, TGFBR1, TGFBR2, TGIF1, TGM6, TH, THAP1, THAP11, THPO, TIMM50, TIMM8A, TIMMDC1, TJP2, TK2, TM4SF20, TMCO1, TMEM106B, TMEM107, TMEM126A, TMEM126B, TMEM138, TMEM165, TMEM216, TMEM231, TMEM237, TMEM240, TMEM38B, TMEM67, TMEM70, TMTC3, TNFRSF11A, TNFRSF11B, TNFSF11, TOE1, TONSL, TOP1MT, TOP3A, TOR1A, TP53RK, TP63, TPI1, TPK1, TPP1, TRAIP, TRAK1, TRAP1, TRAPPC11, TRAPPC12, TRAPPC2, TRAPPC3, TRAPPC6B, TRAPPC9, TREM2, TREX1, TRIM32, TRIM37, TRIP11, TRIP4, TRIT1, TRMT10A, TRMT10C, TRMT5, TRMU, TRNT1, TRPC3, TRPM6, TRPS1, TRPV4, TRRAP, TSC1, TSC2, TSEN54, TSFM, TTBK2, TTC19, TTC21B, TTC8, TTPA, TTR, TUBA1A, TUBA8, TUBB2A, TUBB2B, TUBB3, TUBB4A, TUBG1, TUBGCP4, TUBGCP6, TUFM, TUSC3, TWIST1, TWNK, TXN2, TYMP, TYROBP, UBA5, UBE2A, UBE3A, UBE3B, UBQLN2, UBR1, UCHL1, UCP2, UCP3, UFM1, UGT1A1, UMOD, UMPS, UNC13D, UPB1, UQCC2, UQCC3, UQCRB, UQCRC2, UQCRQ, UROD, UROS, USP53, USP7, UTP4, VAC14, VAMP1, VAPB, VARS2, VCAN, VCP, VDR, VIPAS39, VMA12, VMA21, VMA22, VPS11, VPS13A, VPS13B, VPS13D, VPS33A, VPS33B, VPS35, VPS37A, WARS2, WASHC5, WDPCP, WDR19, WDR35, WDR4, WDR45, WDR62, WDR73, WDR83OS, WFS1, WNT1, WNT10B, WNT3, WNT3A, WNT5A, WNT7A, WWOX, XDH, XK, XPNPEP3, XPR1, XRCC4, XYLT1, XYLT2, YARS1, YARS2, YME1L1, YWHAG, ZBTB18, ZC4H2, ZEB2, ZFP57, ZFR, ZFYVE26, ZIC1, ZIC2, ZIC4, ZMPSTE24, ZNF143, ZNF335, ZNF423, ZNF687, ZSWIM6

Column: 13073_2024_1392_MOESM1_ESM.xlsx-Table_S1-Unnamed_18
Genes (564): ABCA3, ABCC6, ACE, ACTB, ACTN4, ADA2, ADAMTS13, ADAMTS9, ADCY10, AFF4, AGPAT2, AGPS, AGT, AGTR1, AGXT, AHI1, AK7, ALB, ALG1, ALG8, ALG9, ALMS1, ALPL, AMN, ANKS6, ANLN, ANOS1, AP2S1, APOA1, APOC2, APOL1, APRT, AQP2, ARHGAP24, ARHGDIA, ARL13B, ARL3, ARL6, ARMC9, ASCC1, ATP6V0A4, ATP6V1B1, ATP7B, AVP, AVPR2, B2M, B9D1, B9D2, BBIP1, BBS1, BBS10, BBS12, BBS2, BBS4, BBS5, BBS7, BBS9, BCS1L, BICC1, BMP4, BNC2, BPNT2, BRAF, BSND, C2CD3, C3, CA2, CACNA1D, CACNA1H, CASR, CBL, CC2D2A, CCDC39, CCDC40, CCNO, CCNQ, CD151, CD2AP, CD40, CD40LG, CD46, CD55, CD59, CDC73, CDKN1C, CELSR2, CENPF, CEP104, CEP120, CEP164, CEP19, CEP290, CEP41, CEP55, CEP83, CEP89, CFAP298, CFAP300, CFAP410, CFAP418, CFB, CFH, CFHR5, CFI, CFTR, CHD7, CHRM3, CHRNA3, CHUK, CILK1, CISD2, CLCN2, CLCN5, CLCNKB, CLDN16, CLDN19, CNNM2, COL11A1, COL11A2, COL1A1, COL1A2, COL2A1, COL4A1, COL4A3, COL4A4, COL4A5, COL4A6, COPA, COQ2, COQ6, COQ8B, COX10, COX14, CPLANE1, CPT2, CRB2, CREB3L1, CREBBP, CRKL, CRTAP, CSF2RA, CSF2RB, CSPP1, CTNS, CTU2, CUBN, CUL3, CXCR4, CYP11B1, CYP11B2, CYP17A1, CYP24A1, CYP27B1, CYP2R1, DCDC2, DCHS1, DDX59, DGKE, DHCR7, DHTKD1, DICER1, DKC1, DLC1, DLL1, DLL3, DMP1, DMRT2, DNAAF1, DNAAF11, DNAAF19, DNAAF2, DNAAF3, DNAAF4, DNAAF5, DNAAF6, DNAH1, DNAH11, DNAH5, DNAH8, DNAH9, DNAI1, DNAI2, DNAJB11, DNAJB13, DNAL1, DNASE1L3, DRC1, DRC2, DRC4, DSTYK, DYNC2H1, DYNC2I1, DYNC2I2, DYNC2LI1, DYNLT2B, DZIP1L, EBP, EGF, EIF2AK3, ELANE, ELP1, EMP2, ENPP1, EVC, EVC2, EXOC3L2, EXOC8, EYA1, FAM111A, FAM186B, FAM20A, FAN1, FANCA, FAT1, FAT4, FBN3, FGF10, FGF20, FGF23, FGFR1, FGFR2, FGFR3, FLNA, FN1, FOXC1, FOXC2, FOXF1, FOXI1, FOXP3, FRAS1, FREM1, FREM2, FXYD2, G6PC1, GALNT3, GANAB, GATA2, GATA3, GATM, GCM2, GLA, GLI3, GLIS2, GLIS3, GNA11, GNAS, GNPAT, GPC3, GPHN, GPX4, GREB1L, GRHPR, GRIP1, GSN, HES7, HGD, HNF1A, HNF1B, HOGA1, HOXA13, HPRT1, HPS1, HPSE2, HSD11B2, HSPG2, HYLS1, IFT122, IFT140, IFT172, IFT27, IFT38, IFT43, IFT52, IFT54, IFT56, IFT57, IFT74, IFT80, IFT81, IL1RN, INF2, INPP5E, INPPL1, INTU, INVS, IQCB1, ITGA3, ITGA6, ITGA8, ITGB4, ITSN2, JAG1, KANK1, KANK2, KANK4, KANSL1, KAT6B, KATNIP, KCNA1, KCNJ1, KCNJ10, KCNJ5, KCTD1, KIAA0586, KIAA0753, KIF14, KIF7, KLHL3, KRAS, LAGE3, LAMA5, LAMB2, LBR, LCAT, LDHA, LFNG, LMNA, LMX1B, LPIN1, LRP2, LRP4, LRP5, LRRC56, LRRCC1, LYZ, LZTFL1, LZTR1, MAFB, MAGED2, MAGI2, MAP2K1, MAP2K2, MAPKBP1, MARS1, MBTPS2, MCIDAS, MEFV, MESP2, MKKS, MKS1, MMACHC, MMUT, MNX1, MOCOS, MOCS1, MOCS2, MRE11, MTHFR, MTM1, MVK, MYCN, MYH9, MYO1E, NDST1, NEK1, NEK8, NF1, NHERF1, NKX2-1, NLRP3, NME8, NOTCH2, NPHP1, NPHP3, NPHP4, NPHS1, NPHS2, NR0B1, NR3C2, NRAS, NRIP1, NSD1, NSDHL, NUP107, NUP133, NUP160, NUP205, NUP85, NUP93, OCRL, ODAD1, ODAD2, ODAD3, OFD1, OPLAH, OSGEP, P3H1, PAM16, PARN, PAX2, PBX1, PCBD1, PDE6D, PDSS1, PDSS2, PEX5, PEX6, PEX7, PHEX, PIAS1, PIBF1, PIEZO2, PKD2, PKHD1, PLCE1, PLG, PMM2, PODXL, PPIB, PREPL, PRKCSH, PRODH, PROKR2, PRPS1, PTPN11, PTPRO, RAF1, RBM48, RCOR1, REN, RET, RIPPLY2, RIT1, RMND1, ROBO1, ROBO2, RPGR, RPGRIP1L, RPL11, RPL26, RPL35A, RPL5, RPS10, RPS19, RPS24, RPS26, RPS7, RRM2B, RSPH1, RSPH3, RSPH4A, RSPH9, RTEL1, SALL1, SALL4, SARS2, SCARB2, SCLT1, SCN4A, SCNN1A, SCNN1B, SCNN1G, SDCCAG8, SEC61A1, SEC63, SEMA3E, SFTPB, SFTPC, SGPL1, SHOC2, SI, SIX1, SIX2, SIX5, SLC12A1, SLC12A3, SLC22A12, SLC26A1, SLC26A2, SLC27A4, SLC2A2, SLC2A9, SLC30A7, SLC34A1, SLC34A2, SLC34A3, SLC35D1, SLC36A2, SLC37A4, SLC3A1, SLC41A1, SLC4A1, SLC4A4, SLC5A1, SLC6A19, SLC7A7, SLC7A9, SLIT2, SLX4, SMARCAL1, SMC1A, SOS1, SOS2, SOX17, SOX18, SOX9, SPAG1, SRCAP, STING1, STX16, SUFU, SYNPO, TBC1D32, TBC1D8B, TBX18, TBX6, TCTN1, TCTN2, TCTN3, TERT, TFAP2A, THBD, TINF2, TMEM107, TMEM138, TMEM165, TMEM216, TMEM231, TMEM237, TMEM38B, TMEM67, TNS2, TP53RK, TP63, TPRKB, TRAPPC3, TRIM32, TRIP11, TRIP4, TRPC6, TRPM6, TRPV4, TSC1, TSC2, TTC21B, TTC8, TTR, TXNDC15, UMOD, UQCC2, USP9X, VDR, VHL, VIPAS39, VPS33B, WAS, WDPCP, WDR19, WDR35, WDR73, WFS1, WNK1, WNK4, WNT1, WNT3, WNT4, WNT5A, WT1, XDH, XPNPEP3, XPO5, YRDC, ZMYND10, ZNF423

Column: 13073_2024_1392_MOESM1_ESM.xlsx-Table_S1-Unnamed_19
Genes (560): ABCA3, ABCC6, ACE, ACTB, ACTN4, ADA2, ADAMTS13, ADAMTS9, ADCY10, AFF4, AGPAT2, AGPS, AGT, AGTR1, AGXT, AHI1, AK7, ALB, ALG1, ALG8, ALG9, ALMS1, ALPL, AMN, ANKS6, ANLN, ANOS1, AP2S1, APOA1, APOC2, APOL1, APRT, AQP2, ARHGAP24, ARHGDIA, ARL13B, ARL3, ARL6, ARMC9, ASCC1, ATP6V0A4, ATP6V1B1, ATP7B, AVP, AVPR2, B2M, B9D1, B9D2, BBIP1, BBS1, BBS10, BBS12, BBS2, BBS4, BBS5, BBS7, BBS9, BCS1L, BICC1, BMP4, BNC2, BPNT2, BRAF, BSND, C2CD3, C3, CA2, CACNA1D, CACNA1H, CASR, CBL, CC2D2A, CCDC40, CCNO, CD151, CD2AP, CD40, CD40LG, CD46, CD55, CD59, CDC73, CDKN1C, CELSR2, CENPF, CEP104, CEP120, CEP164, CEP19, CEP290, CEP41, CEP55, CEP83, CEP89, CFAP298, CFAP300, CFAP410, CFAP418, CFB, CFH, CFHR5, CFI, CFTR, CHD7, CHRM3, CHRNA3, CHUK, CILK1, CISD2, CLCN2, CLCN5, CLCNKB, CLDN16, CLDN19, CNNM2, COL11A1, COL11A2, COL1A1, COL1A2, COL2A1, COL4A1, COL4A3, COL4A4, COL4A5, COL4A6, COPA, COQ2, COQ6, COQ8B, COX10, COX14, CPLANE1, CPT2, CRB2, CREB3L1, CREBBP, CRKL, CRTAP, CSF2RA, CSF2RB, CSPP1, CTNS, CTU2, CUBN, CUL3, CXCR4, CYP11B1, CYP11B2, CYP17A1, CYP24A1, CYP27B1, CYP2R1, DCDC2, DCHS1, DDX59, DGKE, DHCR7, DHTKD1, DICER1, DKC1, DLC1, DLL1, DLL3, DMP1, DMRT2, DNAAF1, DNAAF11, DNAAF19, DNAAF2, DNAAF3, DNAAF4, DNAAF5, DNAAF6, DNAH1, DNAH11, DNAH5, DNAH8, DNAH9, DNAI1, DNAI2, DNAJB11, DNAJB13, DNAL1, DNASE1L3, DRC1, DRC2, DRC4, DSTYK, DYNC2H1, DYNC2I1, DYNC2I2, DYNC2LI1, DYNLT2B, DZIP1L, EBP, EGF, EIF2AK3, ELANE, ELP1, EMP2, ENPP1, EVC, EVC2, EXOC8, EYA1, FAM111A, FAM186B, FAM20A, FAN1, FANCA, FAT1, FAT4, FBN3, FGF10, FGF20, FGF23, FGFR1, FGFR2, FGFR3, FLNA, FN1, FOXC1, FOXC2, FOXF1, FOXI1, FOXP3, FRAS1, FREM1, FREM2, FXYD2, G6PC1, GALNT3, GANAB, GATA2, GATA3, GATM, GCM2, GLA, GLI3, GLIS2, GLIS3, GNA11, GNAS, GNPAT, GPC3, GPHN, GPX4, GREB1L, GRHPR, GRIP1, GSN, HES7, HGD, HNF1A, HOGA1, HOXA13, HPRT1, HPS1, HPSE2, HSD11B2, HSPG2, HYLS1, IFT122, IFT140, IFT172, IFT27, IFT38, IFT43, IFT52, IFT54, IFT56, IFT57, IFT74, IFT80, IFT81, IL1RN, INF2, INPP5E, INPPL1, INTU, INVS, IQCB1, ITGA3, ITGA6, ITGA8, ITGB4, ITSN2, JAG1, KANK1, KANK2, KANK4, KANSL1, KAT6B, KATNIP, KCNA1, KCNJ1, KCNJ10, KCNJ5, KCTD1, KIAA0586, KIAA0753, KIF14, KIF7, KLHL3, KRAS, LAGE3, LAMA5, LAMB2, LBR, LCAT, LDHA, LFNG, LMNA, LMX1B, LPIN1, LRP2, LRP4, LRP5, LRRC56, LRRCC1, LYZ, LZTFL1, LZTR1, MAFB, MAGED2, MAGI2, MAP2K1, MAP2K2, MAPKBP1, MARS1, MBTPS2, MCIDAS, MEFV, MESP2, MKKS, MKS1, MMACHC, MMUT, MNX1, MOCOS, MOCS1, MOCS2, MRE11, MTHFR, MTM1, MVK, MYCN, MYH9, MYO1E, NDST1, NEK1, NEK8, NF1, NHERF1, NKX2-1, NLRP3, NME8, NOTCH2, NPHP1, NPHP3, NPHP4, NPHS1, NPHS2, NR0B1, NR3C2, NRAS, NRIP1, NSD1, NSDHL, NUP107, NUP133, NUP160, NUP205, NUP85, NUP93, OCRL, ODAD1, ODAD2, ODAD3, OFD1, OPLAH, OSGEP, P3H1, PAM16, PARN, PAX2, PBX1, PCBD1, PDE6D, PDSS1, PDSS2, PEX5, PEX6, PEX7, PHEX, PIAS1, PIBF1, PIEZO2, PKD2, PKHD1, PLCE1, PLG, PMM2, PODXL, PPIB, PREPL, PRKCSH, PRODH, PROKR2, PRPS1, PTPN11, PTPRO, RAF1, RBM48, RCOR1, REN, RET, RIPPLY2, RIT1, RMND1, ROBO1, ROBO2, RPGR, RPGRIP1L, RPL11, RPL26, RPL35A, RPL5, RPS10, RPS19, RPS24, RPS26, RPS7, RRM2B, RSPH1, RSPH3, RSPH4A, RSPH9, RTEL1, SALL1, SALL4, SARS2, SCARB2, SCLT1, SCN4A, SCNN1A, SCNN1B, SCNN1G, SDCCAG8, SEC61A1, SEC63, SEMA3E, SFTPB, SFTPC, SGPL1, SHOC2, SI, SIX1, SIX2, SIX5, SLC12A1, SLC12A3, SLC22A12, SLC26A1, SLC26A2, SLC27A4, SLC2A2, SLC2A9, SLC30A7, SLC34A1, SLC34A2, SLC34A3, SLC35D1, SLC36A2, SLC37A4, SLC3A1, SLC41A1, SLC4A1, SLC4A4, SLC5A1, SLC6A19, SLC7A7, SLC7A9, SLIT2, SLX4, SMARCAL1, SMC1A, SOS1, SOS2, SOX17, SOX18, SOX9, SPAG1, SRCAP, STING1, STX16, SUFU, SYNPO, TBC1D32, TBC1D8B, TBX18, TBX6, TCTN1, TCTN2, TCTN3, TERT, TFAP2A, THBD, TINF2, TMEM107, TMEM138, TMEM165, TMEM216, TMEM231, TMEM237, TMEM38B, TMEM67, TNS2, TP53RK, TP63, TPRKB, TRAPPC3, TRIM32, TRIP11, TRIP4, TRPC6, TRPM6, TRPV4, TSC1, TSC2, TTC21B, TTC8, TTR, TXNDC15, UMOD, UQCC2, USP9X, VDR, VHL, VIPAS39, VPS33B, WAS, WDPCP, WDR19, WDR35, WDR73, WFS1, WNK1, WNK4, WNT1, WNT3, WNT4, WNT5A, WT1, XDH, XPNPEP3, XPO5, YRDC, ZMYND10, ZNF423

Column: 13073_2024_1392_MOESM1_ESM.xlsx-Table_S1-Unnamed_20
Genes (514): ABCA3, ABCA4, ABCB6, ABCC6, ABHD12, ACBD5, ACO2, ADAM9, ADAMTS18, ADAMTSL4, ADGRA3, ADGRV1, ADIPOR1, AGBL5, AGK, AHI1, AHR, AIPL1, ALDH18A1, ALDH1A3, ALMS1, ALX1, AP3B1, AP3D1, ARHGEF18, ARL13B, ARL2BP, ARL3, ARL6, ARMC9, ARSG, ASB10, ASPH, ASRGL1, ATF6, ATOH7, B9D1, BBIP1, BBS1, BBS10, BBS12, BBS2, BBS4, BBS5, BBS7, BBS9, BCOR, BEST1, BFSP1, BFSP2, BLOC1S3, BLOC1S6, BMP4, BMP7, C1QTNF5, CA4, CABP4, CACNA1F, CACNA2D4, CAPN5, CC2D2A, CCT2, CD151, CDH23, CDH3, CDHR1, CDON, CEP164, CEP19, CEP250, CEP290, CEP41, CEP78, CEP83, CERKL, CFAP410, CFAP418, CFI, CHD7, CHM, CHMP4B, CHRDL1, CHST6, CIB2, CISD2, CLCC1, CLN3, CLN5, CLN6, CLN8, CLRN1, CNGA1, CNGA3, CNGB1, CNGB3, CNNM4, COL11A1, COL11A2, COL17A1, COL18A1, COL2A1, COL4A1, COL4A2, COL4A3, COL4A4, COL4A5, COL4A6, COL5A1, COL8A2, COL9A1, COL9A2, COL9A3, CPAMD8, CPLANE1, CRB1, CRX, CRYAA, CRYAB, CRYBA1, CRYBA4, CRYBB1, CRYBB2, CRYBB3, CRYGB, CRYGC, CRYGD, CRYGS, CSPP1, CTDP1, CTNNA1, CTSD, CWC27, CYP1B1, CYP27A1, CYP4V2, CYP51A1, DCDC1, DCN, DHDDS, DHX32, DHX38, DNAJC17, DRAM2, DSCAML1, DTHD1, DTNBP1, DYNC2I2, EFEMP1, ELOVL4, ELP4, EMC1, EPG5, EPHA2, ERCC2, ERCC5, ERCC6, ERCC8, EXO5, EXOSC2, EYA1, EYS, FAM161A, FAT1, FBLN5, FBN3, FLVCR1, FOXC1, FOXE3, FOXL2, FRAS1, FREM1, FREM2, FRMD7, FSCN2, FTL, FYCO1, FZD4, FZD5, GALK1, GALT, GCNT2, GDF6, GFER, GJA1, GJA3, GJA8, GLI2, GNAT1, GNAT2, GNB3, GNPTG, GNS, GPR143, GPR179, GPR45, GRHL2, GRIP1, GRM6, GRN, GSN, GUCA1A, GUCA1B, GUCY2D, HARS1, HCCS, HESX1, HGSNAT, HK1, HMCN1, HMGB3, HMX1, HPS1, HPS3, HPS4, HPS5, HPS6, HSF4, HYCC1, IDH3A, IDH3B, IFT140, IFT172, IFT27, IFT38, IFT43, IFT54, IFT74, IFT80, IFT81, IFT88, IMPDH1, IMPG1, IMPG2, INPP5E, INVS, IQCB1, ITM2B, ITPR1, JAG1, JAM3, KCNJ13, KCNV2, KERA, KIAA0586, KIAA1549, KIF11, KIF7, KIZ, KLHL7, KRT12, KRT3, LCA5, LCAT, LEMD2, LIM2, LMX1B, LONP1, LOXHD1, LOXL3, LRAT, LRIT3, LRMDA, LRP2, LRP5, LSS, LTBP2, LYST, LZTFL1, MAB21L2, MAF, MAK, MAPKAPK3, MERTK, MFN2, MFRP, MFSD8, MIP, MITF, MKKS, MKS1, MLPH, MPDZ, MTPAP, MTRFR, MTTP, MYH9, MYO5A, MYO7A, MYOC, NAA10, NAGLU, NBAS, NDP, NEK2, NEUROD1, NF2, NHS, NLRP1, NMNAT1, NPHP1, NPHP3, NPHP4, NR2E3, NR2F1, NRL, NYX, OAT, OCA2, OCRL, OFD1, OPA1, OPA3, OPN1SW, OPTN, OR2W3, OTX2, OVOL2, P3H2, PAX2, PAX6, PCARE, PCDH15, PCYT1A, PDE6A, PDE6B, PDE6C, PDE6D, PDE6G, PDE6H, PDZD7, PEX1, PEX10, PEX11B, PEX12, PEX13, PEX14, PEX16, PEX19, PEX2, PEX26, PEX3, PEX5, PEX6, PEX7, PHYH, PIK3R1, PIKFYVE, PITPNM3, PITX2, PITX3, PLA2G5, PLK4, PNPLA6, POC1B, POC5, POMGNT1, PORCN, PPT1, PRCD, PRDM13, PRDM5, PROM1, PROP1, PRPF3, PRPF31, PRPF4, PRPF6, PRPF8, PRPH2, PRPS1, PRSS56, PXDN, RAB18, RAB27A, RAB28, RAB3GAP1, RAB3GAP2, RARB, RAX, RAX2, RBP1, RBP3, RBP4, RCBTB1, RD3, RDH11, RDH12, RDH5, RECQL4, REEP6, RERE, RGR, RGS6, RGS9, RGS9BP, RHO, RIMS1, RLBP1, RNLS, ROM1, RP1, RP1L1, RP2, RP9, RPE65, RPGR, RPGRIP1, RPGRIP1L, RRAGA, RS1, RTN4IP1, SAG, SALL2, SAMD11, SC5D, SCLT1, SDCCAG8, SEMA4A, SGSH, SH3PXD2B, SHH, SIL1, SIPA1L3, SIX3, SIX6, SLC16A12, SLC24A1, SLC24A5, SLC33A1, SLC38A8, SLC45A2, SLC4A11, SLC4A4, SLC7A14, SMCHD1, SMOC1, SNRNP200, SOX2, SOX3, SPATA7, SPP2, STRA6, TACSTD2, TAX1BP3, TBC1D20, TCTN1, TCTN2, TCTN3, TDRD7, TEAD1, TEK, TENM3, TFAP2A, TGFBI, TIMM8A, TIMP3, TMED7, TMEM107, TMEM126A, TMEM138, TMEM216, TMEM231, TMEM237, TMEM67, TMEM70, TOPORS, TPP1, TRAPPC3, TREX1, TRIM32, TRNT1, TRPM1, TSPAN12, TTC21B, TTC8, TTLL5, TTPA, TUB, TUBGCP4, TUBGCP6, TULP1, TYR, TYRP1, UBE3B, UBIAD1, UNC119, UNC45B, USH1C, USH1G, USH2A, VAX1, VCAN, VIM, VPS13B, VSX1, VSX2, WDPCP, WDR19, WDR36, WDR87, WFS1, WHRN, WNT2B, WRN, XYLT2, YAP1, ZDBF2, ZEB1, ZIC2, ZNF143, ZNF408, ZNF423, ZNF469, ZNF513

Column: 13073_2024_1392_MOESM1_ESM.xlsx-Table_S1-Unnamed_21
Genes (512): ABCA3, ABCA4, ABCB6, ABCC6, ABHD12, ACBD5, ACO2, ADAM9, ADAMTS18, ADAMTSL4, ADGRA3, ADGRV1, ADIPOR1, AGBL5, AGK, AHI1, AHR, AIPL1, ALDH18A1, ALDH1A3, ALMS1, ALX1, AP3B1, AP3D1, ARHGEF18, ARL13B, ARL2BP, ARL3, ARL6, ARMC9, ARSG, ASB10, ASPH, ASRGL1, ATF6, ATOH7, B9D1, BBIP1, BBS1, BBS10, BBS12, BBS2, BBS4, BBS5, BBS7, BBS9, BCOR, BEST1, BFSP1, BFSP2, BLOC1S3, BLOC1S6, BMP4, BMP7, C12orf57, C1QTNF5, CA4, CABP4, CACNA1F, CACNA2D4, CAPN5, CC2D2A, CCT2, CD151, CDH23, CDH3, CDHR1, CDON, CEP164, CEP19, CEP250, CEP290, CEP41, CEP78, CEP83, CERKL, CFAP410, CFAP418, CFI, CHD7, CHM, CHMP4B, CHRDL1, CHST6, CIB2, CISD2, CLCC1, CLN3, CLN5, CLN6, CLN8, CLRN1, CNGA1, CNGA3, CNGB1, CNGB3, CNNM4, COL11A1, COL11A2, COL17A1, COL18A1, COL2A1, COL4A1, COL4A2, COL4A3, COL4A4, COL4A5, COL4A6, COL5A1, COL8A2, COL9A1, COL9A2, COL9A3, CPAMD8, CPLANE1, CRB1, CRX, CRYAA, CRYAB, CRYBA1, CRYBA4, CRYBB1, CRYBB2, CRYBB3, CRYGB, CRYGC, CRYGD, CRYGS, CSPP1, CTDP1, CTNNA1, CTSD, CWC27, CYP1B1, CYP27A1, CYP4V2, CYP51A1, DCDC1, DCN, DHDDS, DHX32, DHX38, DNAJC17, DRAM2, DSCAML1, DTHD1, DTNBP1, DYNC2I2, EFEMP1, ELOVL4, ELP4, EMC1, EPG5, EPHA2, ERCC2, ERCC5, ERCC6, ERCC8, EXO5, EXOSC2, EYA1, EYS, FAM161A, FAT1, FBLN5, FBN3, FLVCR1, FOXC1, FOXE3, FOXL2, FRAS1, FREM1, FREM2, FRMD7, FSCN2, FTL, FYCO1, FZD4, FZD5, GALK1, GALT, GCNT2, GDF6, GFER, GJA1, GJA3, GJA8, GLI2, GNAT1, GNAT2, GNB3, GNPTG, GNS, GPR143, GPR45, GRHL2, GRIP1, GRM6, GRN, GSN, GUCA1A, GUCA1B, GUCY2D, HARS1, HCCS, HESX1, HGSNAT, HK1, HMCN1, HMGB3, HMX1, HPS1, HPS3, HPS4, HPS5, HPS6, HSF4, HYCC1, IDH3A, IDH3B, IFT140, IFT172, IFT27, IFT38, IFT43, IFT54, IFT74, IFT80, IFT81, IFT88, IMPDH1, IMPG1, IMPG2, INPP5E, INVS, IQCB1, ITM2B, ITPR1, JAG1, JAM3, KCNJ13, KCNV2, KERA, KIAA0586, KIAA1549, KIF11, KIF7, KIZ, KLHL7, KRT12, KRT3, LCA5, LCAT, LEMD2, LIM2, LMX1B, LONP1, LOXHD1, LOXL3, LRAT, LRIT3, LRMDA, LRP2, LRP5, LSS, LTBP2, LYST, LZTFL1, MAB21L2, MAF, MAK, MAPKAPK3, MERTK, MFN2, MFRP, MFSD8, MIP, MITF, MKKS, MKS1, MLPH, MPDZ, MTPAP, MTRFR, MTTP, MYH9, MYO5A, MYO7A, MYOC, NAA10, NAGLU, NBAS, NDP, NEK2, NEUROD1, NF2, NHS, NLRP1, NMNAT1, NPHP1, NPHP3, NPHP4, NR2F1, NRL, NYX, OAT, OCA2, OCRL, OFD1, OPA1, OPA3, OPN1SW, OPTN, OR2W3, OTX2, OVOL2, P3H2, PAX2, PAX6, PCARE, PCDH15, PCYT1A, PDE6A, PDE6B, PDE6C, PDE6D, PDE6G, PDE6H, PDZD7, PEX1, PEX10, PEX11B, PEX12, PEX13, PEX14, PEX16, PEX19, PEX2, PEX26, PEX3, PEX5, PEX6, PEX7, PHYH, PIK3R1, PIKFYVE, PITPNM3, PITX2, PITX3, PLA2G5, PLK4, PNPLA6, POC1B, POC5, POMGNT1, PORCN, PPT1, PRCD, PRDM13, PRDM5, PROM1, PROP1, PRPF3, PRPF31, PRPF4, PRPF6, PRPF8, PRPH2, PRPS1, PRSS56, PXDN, RAB18, RAB27A, RAB28, RAB3GAP1, RAB3GAP2, RARB, RAX, RAX2, RBP1, RBP4, RCBTB1, RD3, RDH11, RDH12, RDH5, RECQL4, REEP6, RERE, RGR, RGS6, RGS9, RGS9BP, RHO, RIMS1, RLBP1, RNLS, ROM1, RP1, RP1L1, RP2, RP9, RPE65, RPGR, RPGRIP1, RPGRIP1L, RRAGA, RS1, RTN4IP1, SAG, SALL2, SAMD11, SC5D, SCLT1, SDCCAG8, SEMA4A, SGSH, SH3PXD2B, SHH, SIL1, SIPA1L3, SIX3, SIX6, SLC16A12, SLC24A1, SLC24A5, SLC33A1, SLC38A8, SLC45A2, SLC4A11, SLC4A4, SLC7A14, SMCHD1, SMOC1, SNRNP200, SOX2, SOX3, SPATA7, SPP2, STRA6, TACSTD2, TAX1BP3, TBC1D20, TCTN1, TCTN2, TCTN3, TDRD7, TEAD1, TEK, TENM3, TFAP2A, TGFBI, TIMM8A, TIMP3, TMED7, TMEM107, TMEM126A, TMEM138, TMEM216, TMEM231, TMEM237, TMEM67, TMEM70, TOPORS, TPP1, TRAPPC3, TREX1, TRIM32, TRNT1, TRPM1, TSPAN12, TTC21B, TTC8, TTLL5, TTPA, TUB, TUBGCP4, TUBGCP6, TULP1, TYR, TYRP1, UBE3B, UBIAD1, UNC119, UNC45B, USH1C, USH1G, USH2A, VAX1, VCAN, VIM, VPS13B, VSX1, VSX2, WDPCP, WDR19, WDR36, WDR87, WFS1, WHRN, WNT2B, WRN, XYLT2, YAP1, ZDBF2, ZEB1, ZIC2, ZNF143, ZNF408, ZNF423, ZNF469, ZNF513
